Source: Rummagene, which extracts columns of genes from supplementary tables. Genes are given as human symbols even where the study used another organism, and not in the table's order.

Genes (19): HSP90AA1 PIK3R1 DRD2 NOS3 PDGFRB KDR NFE2L2 STAT3 FGF2 AR MTOR PRKCA IL2 CASP3 TLR4 HIF1A ACE CYP3A4 CXCR4
Column: 12967_2025_6834_MOESM2_ESM.docx-2-Gene_symbol

Paper: PMC12683895
